Paper: PMC5764334 (part 4 of 6)
Source: Rummagene, which extracts columns of genes from supplementary tables. Genes are given as human symbols even where the study used another organism, and not in the table's order.

Column: pone.0190950.s002.csv--Unnamed_64
Genes (171): CCL26, NIPAL1, TAP1, RABGAP1L, LEF1, AKT1, WNT11, PLA2G4D, PRKACG, CCR5, SLC4A11, SARAF, SHANK3, MAMSTR, PLA2G3, LCP2, PPARD, APBA1, AGT, FYB1, NOS3, CACNG2, TAF4, SLC11A1, AXL, FKBP4, FGFR3, NF1, ARHGEF38, KCNF1, COL14A1, RING1, THY1, ADRB2, HMGCS2, VGLL2, ITK, PREX1, TES, FOCAD, NID1, DYNLT1, KCNJ13, CMKLR1, STMN4, EDN3, CTNNB1, KAT2B, HES1, KCNC3, RBP3, SLC32A1, CD74, VEGFA, SH3BGRL2, GPR55, WNT10B, RCAN1, WNT3A, GNAS, P2RX1, SLC1A2, MEF2C, PML, CHRNA9, MT1B, FBN1, PXN, DAPK1, TPCN2, CDH1, ADNP, CDK5, TGM2, CHRM5, SP3, YBX3, PTPA, CD3E, POU4F2, RELN, CACNA1S, STXBP2, ADAM8, ANO1, PSEN2, KRAS, CDK1, NRAP, VIL1, SALL1, PDXP, SEMA3A, DRD4, PTPRO, FURIN, ILK, GLI3, GNAT1, MYL12A, P2RX6, SLC6A4, FOXD3, ATP5F1E, SPA17, ARHGEF1, BAAT, AIF1L, CACNA1B, TNFRSF11A, CLCN6, MET, NKX2-5, CDKN1B, GNPAT, KCNG1, HOMER3, CYBA, PTCH1, PPARA, F2R, GABRA1, JAK1, PLCD3, DMP1, SNX19, SLC4A2, FLT4, PRKAR2A, ITCH, RBM4, CACNA1A, ADCY1, MMP19, RAB3A, TGFBR2, CDK5R1, WNT9A, CELSR3, TPM1, CACNG5, AQP11, ATP4A, NDUFS4, SIGIRR, SLC27A4, DRD1, SLC6A7, PLCE1, PRKCD, HOXA1, PDGFB, PCDHB10, AMIGO1, CNTNAP1, KCNQ5, JPH3, CYTH3, F7, RAPGEF4, ABCC5, ST14, NR2E1, IL6R, KCNJ4, CD4, DGKI, BCL11A, PCSK1, NTRK2, EPB41L5

Column: pone.0190950.s002.csv--Unnamed_65
Genes (170): FGFR1, TIPRL, WNT5A, FAIM2, LAT, CNEP1R1, SLC16A4, CA9, AHR, PLEKHG7, FGFR4, MYOCD, RASGRP2, ADAMTS4, MINK1, BIN1, HDAC5, VCL, SYK, ATF3, CCR7, TACR1, NENF, SALL1, INHA, ILK, SLC4A1, LPAR1, ALS2CL, LRP5, KCNK13, PRKACB, PLA2G4F, GAS6, SFTPB, TAP1, SCARB1, ARG2, NECTIN1, ADD2, ADGRF3, WT1, PDPK1, MSH4, COL6A3, PDGFRB, SLC4A3, SLC23A2, TSPO, MEF2C, APOE, AIF1L, CELSR1, SYDE1, HYAL3, KCNK18, RANGRF, PLCG2, GRIN3B, NIPAL1, NR2E1, PLA2G4E, KCNH7, MYO1A, GRIN2A, PCSK7, TAB2, ATP8B2, TIMP3, CORO6, TRPV1, CD3E, PSEN1, NKX2-5, CALR, ATP11A, WNT3A, SOX15, CACNB4, ARHGAP35, GLRB, SEMA4D, INHBA, NCKAP1L, DICER1, FLT3, ATP6V0D1, ADCY6, MYOD1, PCYOX1, SEMA3A, EPHB3, GABBR1, DAB2IP, EPHA8, GNG12, SLC26A4, NPY, WEE1, WNT1, SMC3, ACVR2B, FLRT1, TESK1, CCR4, ZP3, SEMA7A, CALCRL, NOS1, RHOG, LIN7A, DGUOK, PROM2, THBS3, CHRM3, RASA3, VSX1, NMUR1, ATP1A2, PCP2, HIPK2, HOXD11, B4GALT1, CNTN2, BTG2, ARHGEF16, KCNK9, TPCN2, ALOX12, CXCL8, PLD3, ADRA2A, HSPD1, DLX6, SMAD7, NRAP, SLC26A6, XCL1, CTLA4, GRIN1, ITK, NR5A1, PEX13, ROR2, DNAJC6, NRP2, SCN2A, WNT10B, SHANK1, ITGA8, NDEL1, LPIN1, KCNB1, JAK1, DOK7, EBAG9, SLC1A4, AGTPBP1, TTL, SLC4A5, RBP3, CDK5R1, SLC12A8, PAX2, ERBB2, CHAT, RDX, MMP13, ACSBG1, TBC1D15

Column: pone.0190950.s002.csv--Unnamed_66
Genes (170): GABRB2, CASR, ATP6V1B1, PCDHB12, DVL1, TRIB1, TMEM204, SELE, CACNA1S, STAT5A, STRA6, ERCC2, CFHR4, WNT9A, EXOC6, P3H2, KCNN1, NDFIP1, CITED2, CCR9, ATP6V1A, TRPV1, ENAH, OTX2, GRIN1, ITCH, WNT10A, FARP2, GJA5, PARD6G, ARHGAP33, ANO5, HPN, TESK1, NCKAP1, SLC25A32, PDPK1, TFF2, ITGB1, CDK5, ANG, ARHGDIA, PLA2G4B, TNFRSF8, PLEKHG4B, PKD2L1, MAPK14, MSTN, FGFR2, GLI3, PCSK7, ROR2, PCSK9, BMPR1A, COL6A2, ACTN4, STIM1, CABP4, SLC17A3, POU3F3, ACTR3, SYK, PDE1A, LCAT, MAP3K20, MMP1, THY1, PLCG2, KCNC4, PICK1, GRM1, GABRG1, PCDHB13, CACNA2D1, FANCG, ACAP3, KCNJ4, KCNG4, CACNB4, CACNA1B, PRRX2, TUFT1, TBCD, NECTIN1, C1QL3, HEYL, CRK, CD74, PTPRO, MYO10, RYK, LY96, MYL12B, AVP, ARSA, EPHB3, IRS1, CARD11, DOCK7, AVPR1A, STX4, SOX17, GABBR1, JUN, S1PR4, FGF9, CORO1B, FOXF1, KCNT1, PTK2, KCNJ15, PSMC3, MEGF10, MAMSTR, CALCR, HLA-DRB1, CRLF3, WNT10B, ARHGEF39, CHAT, EBAG9, P2RX1, APOH, PLCD3, HTR1A, CLSTN1, F2, BCL10, ECEL1, ZBTB18, APEX1, NLGN2, REG3G, LIMK1, CLIC4, QKI, TSC1, ALDH1A1, MCU, ZAP70, PIEZO1, MYH10, EMX2, GIT1, PCYOX1, CCN1, MAP2K6, HCN2, AQP8, IHH, PTPRC, WNT11, ADCY6, PRKCI, SEMA4D, PHLDA3, ATP4A, FZD7, BEST4, TFAP2C, NETO1, XCR1, WEE1, HDAC1, LRTOMT, TNF, FGR, ERBB2, MYO5C, DICER1

Column: pone.0190950.s002.csv--Unnamed_67
Genes (166): EIF2B5, KCNS2, NRXN1, FGFR1, SOX15, FBLIM1, WNT5A, P2RX1, CAV3, ARL1, EVC2, MAPK14, ADCY3, TNIP1, F12, CCNB1, GDF11, PLEKHG5, NDEL1, CLCNKA, RASGEF1A, AHR, FOXB1, TNIK, ATP6V0E2, DAGLA, DDX5, MMP19, OGA, KCNB1, EPHA7, PTPRO, SELE, TEK, ATP1A4, PRLHR, GSK3B, TAP1, JPH3, PLD2, TIRAP, PAG1, ATP6V1B1, SLC12A2, HOXA1, SMPDL3B, XCR1, CRHR1, NOX4, TRHR, FRAS1, FGD4, GABRR3, CTLA4, POU4F3, SHANK3, SBF2, GIT1, SLC4A10, PRSS12, CHRM3, POU3F2, ITGA8, ARHGAP31, GABBR1, SOS1, DICER1, HOMER1, CCDC47, AKR1C4, CRIPTO, GMNN, FLT4, INPPL1, TPCN2, AIF1L, RASA3, TIMP2, RYK, CITED2, KCNJ16, MMP2, PLXND1, SLC1A4, PSEN1, GLRA1, ASPH, AQP1, PDGFRB, MAP3K4, PDPK1, SFRP1, CASR, PSEN2, OXT, ALDH1A2, RANGRF, GNAQ, FREM3, OSR1, GAB2, MYOD1, TPST1, NPHS1, GPR149, CDK5, APP, TBCD, ISLR2, TRIP6, FCN1, CACNA1A, CACNG5, KCNIP2, GRIN1, COL9A1, MALT1, RCAN3, TYRO3, NKX2-5, CLCNKB, PCSK9, KRAS, DLX6, ERBB2, ITGBL1, FGD3, NEXN, EPHB3, BCO2, ATP5F1C, CNTF, SEMA4D, TBC1D9, POR, KCNC2, STAR, PLCG1, SLC4A11, AGT, C3AR1, ALS2, CACNA1S, SNTB1, CAV2, EZR, GHRH, FEZF2, SLC12A7, SIX2, NDUFS3, DDR1, MCHR1, CELSR1, ABR, MYL5, PLD3, THY1, CCN1, GRIA2, DLG4, OBSL1, TCAP, HAND2, SMAP2, SLC39A13

Column: pone.0190950.s002.csv--Unnamed_68
Genes (167): IHH, CLCN3, CD44, VGF, RASA3, PHLPP1, ANG, LPAR2, HYAL1, THBS1, PNLIP, PTPRC, PSEN1, CAPN3, GABRD, TTYH3, TGM2, ATP5F1C, TBX5, TNNC1, NTRK2, PLA2G4B, COMT, F2RL1, CCL19, GSK3A, PCYOX1, APOA2, WNT3, ZFP42, SHH, CLIC4, FGR, PYY, SEPTIN11, MAPK3, KCNJ13, PCSK9, KCNJ11, OSGEP, RACK1, HDAC1, HIF1A, DRD4, ARHGEF25, ITGA5, ITGB1, CHAT, APOA4, LAT, CACNA1A, CRIPTO, KCNK3, FLRT2, NOX4, SMO, PDGFRB, ATP5F1A, CBFA2T3, SFTPA1, HES1, SPTBN4, POPDC1, SIX4, NRIP1, ZFYVE21, SMG1, OMG, FOSL1, HNF1B, FZD2, VNN1, UBE2B, ANGPTL3, EPB41L5, FGFR3, SRGAP2, NLGN2, ZP3, MYLK3, SLC16A1, TUSC3, SEMA3A, NTRK3, COL21A1, CACNA1G, CAMSAP3, TAB2, CXADR, RAPGEF4, ALMS1, ATP6V0D1, TPT1, APOE, ENAH, KCNC1, FYB1, MYL4, BCL10, KCNJ5, RCVRN, EGFLAM, PREX1, EPHA8, MCF2L2, CBLC, EFNA3, SLC11A1, JAK3, CREB1, PPARD, GNAI2, VCL, KCNV1, PTCH1, WNT10B, HCN2, ABL2, FGF10, GABRG2, GRIN1, F12, NKX2-5, CPEB1, GRK1, PLCG1, AAK1, SIPA1, PHACTR4, IRF8, MASP1, GJA5, PTPRS, RASAL2, FBXL15, CFAP221, DST, NPS, ITLN1, VEGFA, FOXD3, VAV1, NR5A1, CDK5, SLC4A1, CARD9, ARHGEF15, CLEC7A, DPYSL3, BMPR1A, APC2, RALGAPA2, SMAD7, MC4R, CXCR4, SLC26A3, PRKACG, DVL1, FGFR4, MEOX2, ALS2, GABRR3, SLC39A13, ADRB2, SMPDL3B, KCNC3, EBAG9

Column: pone.0190950.s002.csv--Unnamed_69
Genes (162): SHH, ULK1, EPHB4, ADAMTS5, MAPK3, NDN, PLIN2, GABRP, OMG, ADCY7, ARHGEF39, FXYD4, TRIM22, CCR4, RP1, GRIN1, FOXD2, ATP5F1A, ARG2, CNTN2, GDPD5, PPP3CA, NKX2-5, KCNJ16, HSPG2, CACNB4, MICA, TRPM2, CACYBP, KCNJ5, ATP6V1B1, TBC1D2, TLN1, LIMA1, FZD3, AGT, GREM1, MAP2K4, AQP4, LIMK1, S1PR2, KCNMB2, DVL1, SOX17, SLC39A13, RDH10, MSH4, SP8, PSEN2, FGFR4, PLSCR1, GFI1, ALDH1A3, CCL5, WNT10B, TUSC3, CDH2, PLCXD2, NDEL1, ACTC1, IL26, PLA2G3, MDK, GAS6, ANO6, HCN4, KCNT2, ALB, FOXL2, ATP6V0C, KCNF1, GABBR1, ILK, FREM2, PTEN, MAP3K11, SH3BP2, ITGA6, FGF7, SNTA1, TRPC3, HAND2, TEK, RPH3A, BMP1, PPARD, JPH3, FGF10, HOXB13, MASP1, DLL3, F2R, PTK6, UNC13A, SEMA4D, GPR149, NMUR1, ABCA7, WNT5A, HLA-DQB1, HLA-DRB1, UCN, CCNB1, PROC, PRKACG, DPYSL3, DLG4, VIT, RBP4, KCNH2, BHLHE23, ABR, FGD6, KCNK5, CD36, MYLK, OPRD1, P2RX2, MTOR, ABCC5, TRPM6, CHRNA9, GIT1, YBEY, F2RL1, DNMBP, SLC22A1, CX3CL1, FOXC1, FGF6, CACNA2D1, NEURL2, ADGRF4, PML, COL1A1, MAP2K2, EMILIN1, CD3E, KCNT1, LLGL2, DIO3, AIF1, NODAL, CITED2, LPAR2, MYH4, DYRK1B, ALDH1A2, RABGAP1L, PRKACA, NME1, PLEKHG2, C5AR1, MINK1, DBNL, AVPR1B, HBZ, DNM2, PDPK1, CLCN1, GABRA5, KCNJ4

Column: pone.0190950.s002.csv--Unnamed_70
Genes (159): ACVR2B, ATP13A3, ESAM, FIS1, XCL1, NMU, AKT1S1, XCR1, THBS4, NPHS1, KCNH4, GATA6, DPCD, PSEN1, MET, PNPLA2, CLEC4M, APOL1, ECT2, CCL21, SLC18A2, HDAC5, PTPRC, PTCH1, GLI2, CARD11, KCNK9, MAP2K2, PDE4A, PLCG2, MS4A2, CLCNKB, AQP5, CACNA1B, ASPA, SEMA3A, ACO1, SERPINH1, GHRHR, GAB2, ALS2, CAMK2B, OCA2, SLC22A1, PROC, SNTA1, PKDCC, ATP5F1C, XIRP1, LIMS2, APOA5, IL1B, EDN3, RCE1, ERMN, FGF10, FANCG, CREB1, GNA15, RAPGEF4, SLC10A1, GABRB2, LTK, FSHR, CASR, ELANE, JUN, LACRT, CCN2, CCNB1, ADAM8, CRADD, GSK3A, DRD2, PRRX1, PPP3CA, KCNU1, STXBP2, GRK1, DR1, RHOG, CFTR, ITPKC, SLC22A5, AGAP1, CD3E, PNLIPRP2, MYH8, NDEL1, ENPEP, CLCN7, OTOR, CLDN16, DUOX2, KCNK2, CHAT, ANO2, MTOR, CCKBR, ADCY4, GRK2, GDPD5, WNT4, MSR1, SHANK3, DKK1, SNCA, CDH2, KCNJ4, ATP4B, ZFYVE21, CLDN1, MASP1, ZP3, TFAP2A, GJA1, ATP1B3, FGF9, BCL9L, SOX17, TBC1D3, PIP5K1C, PRKACA, SCN2B, HRAS, PAG1, OBSCN, PTK2, PDPK1, ERC2, PRRX2, GABBR1, PRDM6, CAV2, FGFR3, KCNJ5, SNCB, IL1A, NBEAL2, DRD1, STK33, CRH, IKBKE, FST, TBC1D10A, GABRG2, ITGB2, KCNJ3, WNT10B, DCUN1D3, CCL11, PDE1A, TRPV2, PIK3CA, FGD3, CD276, FURIN, NOX4, FGFR2

Column: pone.0190950.s002.csv--Unnamed_71
Genes (154): DLGAP3, GATA2, SLC1A2, PSEN1, ARHGEF37, ATP2A3, WNT5A, ABHD6, ANO10, CAT, MMP12, KCNMB4, CDK5, ARHGEF19, GRK5, CHST10, POU4F1, CCN1, HTR2B, MMP19, IGFALS, WNT11, ENG, ALS2, CACNA1A, SOX2, GRIN1, RET, LAMB2, GRIN2A, RNF6, NKX2-6, STXBP3, SLC39A14, NOBOX, CCR1, KCNJ8, HPN, STK25, CHRNA1, CCNB1, SNX1, PDZK1, ADNP, GRIA4, FOXD2, ADAM12, FURIN, ATP2A2, HAND2, KCNQ3, ADAM17, PLA2G2A, CD84, GRP, TIE1, SLC22A5, HES1, ADAM20, GDF7, CARD14, MALT1, SIGMAR1, NMUR1, HRAS, JAK2, NEURL2, SFRP4, ABR, SOX17, PKD2L1, PLCG2, GBA1, ADCY3, TPPP, ATG5, WFDC1, NPNT, LIN7C, FLT3, EFNB2, ARHGEF40, C1QA, GRK2, ADRA2A, CACNA1S, SLC12A4, DRD2, TPCN2, GSK3A, CLCN7, SMARCA2, ATP4B, NKX3-1, PARK7, RASAL2, MAP2K2, FZD4, FOXI2, CHRM4, HDAC1, AGRN, THEM4, HOXD11, FREM1, FGFR2, PLPP3, LTBP3, LRP4, FOXD3, PLD3, GAS6, CAV3, MAPK3, SCN5A, ATF7IP, CBL, TRPV2, WNT1, GNAI2, DRD1, EFEMP1, ARHGAP24, CACNG5, NOTCH3, FYB1, MCF2L2, CXCL8, PITX3, ATP5F1A, CACNA2D1, GABRA5, MSH4, MYH9, TRPM1, KCNF1, PSEN2, MARCKS, ROBO3, RHOA, HCN2, LHX1, IL1B, HSD17B4, BNIP2, MICA, AKT2, DPP7, ATP8B1, MMRN2, P2RY2, WASL, KCNS3, MAPK14

Column: pone.0190950.s002.csv--Unnamed_72
Genes (147): SLC3A2, WWP2, CARD11, P2RX7, CHRNA9, KCNMB3, MT3, TTN, RRAS2, KCNJ16, TAC1, STRA6, FGFR1, ARHGEF2, COL2A1, POT1, JAK3, NF2, DGAT2, FGFR3, KCNJ14, DPP7, VDAC2, PAX6, JUN, PRRX1, ITGB8, IGF1, PLEKHG2, TTYH1, SLC29A2, ALDH1A2, BMP10, SEC61B, LCK, QRFP, PDE1A, CDH5, EGF, ADAM10, NPHS2, MSTN, NKX2-5, CCL19, KCNC3, TACR1, SLC12A5, PCDH12, RAPGEF4, BCR, ABHD6, KCNQ3, FES, SREBF1, CXCL8, DNM3, ANG, FLT4, NRIP1, LIMS2, PLA2G7, SCN2A, CNGB3, CCNE1, MYH6, FANCG, COL1A1, POR, SLC23A2, ASPH, APBB1, ESR2, CD3E, RGL2, TGFBR2, ELANE, CSRNP1, ATP2A2, PFN2, SUFU, PITX1, WNT7A, SIX4, GLI2, ATP8B1, THY1, ATP6V1E1, ACTB, GP1BB, RPS3, ZBTB40, ZFYVE21, SHH, RELN, SIGMAR1, PTK6, PRKAR2A, MAPK6, CACNG7, LEF1, NDRG2, ARHGAP35, LRRC7, CX3CL1, EPHB2, RAB3GAP2, ADAM32, SLC6A20, PLEKHG6, ARHGAP31, ASAP1, C3AR1, HES5, SERPINE2, INPPL1, SKIL, SLC24A4, FZD4, TBX1, RYK, CCNB1, AGT, NEK6, TWSG1, FGF7, HTR2B, PLA2G2E, PSEN2, CACNA1S, NR5A1, SLC11A1, PPP3CA, CDKN2A, IFT52, SNX22, HOXD11, MAP1B, BIN3, LAT, MAPK8IP1, F2R, SERPINF1, CREB3, KCND2, TBX5, CTNNA1, DCHS2

Column: pone.0190950.s002.csv--Unnamed_73
Genes (154): TNFRSF12A, MAPK3, EPHB2, LRP1, GRM3, HLA-DQB1, ATP4B, SKIL, AVPR1B, BMP8B, SPRY1, CALCA, SCN7A, PLCE1, BMPR1B, MAP2K5, LCAT, GJA5, NEURL2, TIE1, ING2, ARHGEF4, TINAG, NEFM, P2RX1, OPRD1, TFAP2B, GNAT2, ATP1B3, RDX, PSEN2, GABRR3, APBB1, GAS6, DRD2, GRM1, GSK3A, PSEN1, DUOX2, PLA2G4F, ADAM28, CREG1, FBXW7, CASP2, CLCN2, MYL4, GNG4, SHANK3, SFRP4, MSX2, C1QTNF9B, FGFR2, TNFAIP3, SLC24A4, SPTBN4, LAMA3, FAT2, CRIPT, TSC1, ATP7B, B4GALT1, TPPP, NOS1, MMP19, FGF23, CD44, ATP6V1B1, TRPV1, FOS, KCNJ4, HCN3, KCNK3, CITED2, CDC42EP2, MYH10, NEK2, GPR55, ARHGEF16, C5AR1, LPA, PCDHB2, AFG3L2, PTPRC, PPP3CB, RIPK1, ATP6V1E1, ITK, FGF9, FGFR3, TPCN2, RNF6, TIRAP, WNT10A, VEGFA, BMP10, KCNJ16, TRPV5, CHUK, NLGN2, AKT2, SLC6A17, P2RX7, SLC1A7, ADNP, TEC, P2RY6, ABCC2, SLC30A2, FGF10, NET1, SOX8, AMH, NKX2-3, TBC1D2, GHRHR, SFRP2, NPNT, ITGA4, SLC12A5, TFF2, LEF1, SIPA1, SCARB1, KCNH5, GNAS, MAPK14, CACNA1A, ARHGEF2, KCNC3, ILK, FKBP1A, CCKBR, PCSK9, VSX2, ARHGEF19, NFATC4, RIN2, EMILIN2, NSF, RAMP1, SARAF, F2RL1, TGFBR1, INPP5J, ADCY3, CEBPA, CAV2, HPN, ALS2, AADAC, ANO8, MAP3K3, WNT3A, NOBOX

Column: pone.0190950.s002.csv--Unnamed_74
Genes (150): ITM2C, GABRP, AGTR1, HSD17B3, DLG4, ACTR3, ATP12A, WNT16, CYBA, ENG, NKX2-5, CACNA1B, ILK, SLC30A8, BEST1, WNT7A, NR5A1, PPM1A, HCN4, ECM2, SERTAD3, CCL5, KCNJ9, CDH15, JPH3, TPM1, ESR2, THBS1, ATP7B, HLA-DRB3, ZAP70, EPHB3, CHRM3, TTYH2, WNT5A, TRPV2, KIFC3, MYH10, SMPDL3B, ANG, PPP2R1A, NOS1, F2R, ARHGAP31, KCNK3, TNFRSF12A, HSPG2, GDF2, CDK5R1, TBC1D16, C1QL1, RGS19, P2RX1, CD247, MCU, HLA-G, SCRIB, IL16, SHH, LCK, MNX1, SKIL, CCR1, PLEKHG4, CHRM5, ARHGEF40, SCNN1A, RAB3A, PDE9A, CCL21, ABCC8, RAG2, AGT, MYO1E, GATA6, ATP8B1, TPCN2, MFAP4, ARHGEF4, DDR1, TRPC3, CACNB4, DBNL, SPO11, CCL19, SIX1, STK10, ADCY5, EFEMP2, ARHGEF10L, PKDCC, PCDHB3, GABRG2, HTR2B, HDAC5, MUSK, JAK3, ITGAD, LIMS2, PCDH18, TEK, MUC17, KCNK12, FUT7, IGHMBP2, ANXA7, GSTP1, CHRNA1, FES, ADCY4, ACVR2B, ARPC2, SLC1A2, YY1, CHAT, OCSTAMP, RAC3, RHOC, AVPR1A, THY1, MAPK14, FGFR1, KCNG2, MYO10, MYOZ1, HOXD11, PIK3CA, ATP2C1, FAS, KLK1, HMGCR, CACNA1A, IBSP, RELN, GABRR1, ARL6IP5, IGF1, COL1A1, SOX8, PLSCR1, POMC, SPRY1, CYP17A1, ADGRA2, MEOX2, POR, MAT2A, MMP2, NOS3, ID2

Column: pone.0190950.s002.csv--Unnamed_75
Genes (149): IGHMBP2, LAMB2, SLC25A15, WNT10A, ADCY6, MCHR1, SLC12A2, LPA, FKBP1A, TPPP, DLGAP3, ADGRG6, SLC16A8, CYTH3, ALMS1, PLA2G4B, ITGAX, COL15A1, ATP6V1E1, DLG4, PARVB, KRTAP21-2, SLC13A3, ZP3, SARAF, CLGN, SEMA7A, TNFSF12, NPY, CD44, NPAT, TLN1, HIPK2, CTNNA1, SERPINB5, LIN7B, HCN2, RDX, KCNIP2, EML2, ADAMTS15, CCL19, CAMK1G, SALL1, APOA1, C5AR1, ALDH1A3, LRP4, MUL1, SHH, MELK, TNF, TRPM6, AGRN, AHCYL1, MAPK3, PCSK7, FOXD3, SP9, PRKCD, ATP1A2, CATSPERB, DRD2, BMP10, SHANK3, SFRP1, TIRAP, WASF1, CELSR1, MYORG, COL2A1, PLCE1, ATP1B1, PPP1R9A, KCNJ2, EPHB6, KCNH7, LTA, FBXL15, CEBPE, ASIC1, GRIA2, MIF, FGF9, KCNG1, PDE6A, STX4, RBM24, COL6A1, HSPD1, MCU, VCL, GNAZ, ARHGEF5, ATP2C1, FXYD4, PRKAR2B, FPR1, KCNE3, GRB10, ZFP42, OXT, GHRH, WNT2, ARHGEF16, GNA15, SFRP5, SOX9, LIMS2, CRH, ABHD6, ANKH, BMPR1B, SERPINE2, TEC, CX3CR1, SH3BP5, PSEN1, SCN2B, FGF1, WNT3, SNX13, WWC1, SCN3A, FAIM2, SMO, IGFBP1, CTSB, GJB6, EPHB3, NKX2-6, IL2, TBC1D9B, CASP2, BRAF, MTPN, TNK2, ARHGEF19, TPCN2, SNX30, C3AR1, UBC, GRK2, MALT1, RUFY3, OPRD1, RELN, TTN, TCF21

Column: pone.0190950.s002.csv--Unnamed_76
Genes (151): HAS1, PRKDC, SPP1, NODAL, ATP5MGL, NOD1, XCL1, NOS3, RBP4, LAT, KCNH4, KCNJ16, KCNK18, RIPK2, ILK, CCR7, ANO9, TCAP, OTOS, BCL10, TOMM40, TMPRSS4, NMS, VEGFC, FOXD4L1, RPGRIP1L, ADRB1, LHCGR, MSX1, CLCN6, IRX5, CLDN16, SOX8, SERTAD2, GRM3, PLCXD2, PLSCR4, TINF2, NRDC, GDNF, GRIK5, GLI2, AGT, GDPD5, MAP3K12, PTEN, LPXN, MSX2, PRKAR2A, NKX2-6, AGFG2, CCKBR, KCNJ12, ADRA2A, YWHAH, SELE, FGFR2, CACNA1B, ACSBG1, ATOH1, ARHGAP31, ANAPC2, NPNT, EPS8, CDC42EP2, COL9A1, CCN6, SCRIB, ATP1B1, SLC1A2, CDKN2B, APOBEC3A, ADCY4, LCK, SIX4, HTRA1, TPH2, TNK2, MEF2C, COL4A2, PRKCI, SEC61G, IL1B, ERBIN, CXCL8, PTGIS, SIRT1, ULK1, MMP19, CAMKK1, SCN2B, LAMB2, CXCR4, KLF4, NETO1, TBC1D3B, AFG3L2, CAMKK2, SCN1A, FGF7, NPHS1, SLC5A5, PLD2, SORT1, CXCL12, ARPC2, LEF1, KLK1, CD247, CDH1, SLC16A5, CRH, CASR, SARAF, CDKN1B, JAK3, PIK3CA, SELP, SLC22A4, KCNV2, GBF1, CAV3, TGFBR1, SKIL, APOA4, ITGAV, OPRL1, DRD2, SERPINF2, ZHX1, NECTIN2, CACNG5, MS4A2, SMAD7, STXBP3, CHAT, TWF1, ARHGEF16, COL12A1, GRIN3B, MAPK8IP2, CST3, NDFIP1, FGFR1, AKR1C4, NF2, CENPF, AVP, MAP3K2, CRYAA, ATP6V1D

Column: pone.0190950.s002.csv--Unnamed_77
Genes (144): CD36, IGF1, C1QL2, SPHK1, ANG, ADAMTS10, GHRH, CACNG5, TFAP2B, TIE1, EPHA6, GABRA2, SHH, NKX3-1, CRHR1, ZFP42, ANGPTL3, PDLIM5, PLCE1, CBX4, KCNV2, ERMP1, CIT, LNPK, CFL1, NPY, HOMER1, NEFM, PSD, SLC1A2, TAOK1, HLA-DQB1, GNAS, EIF2B4, PKD2L1, LEF1, CCL19, ABCB6, NMUR1, NPY1R, CHRNB2, HTR2B, RAPGEF4, SCN2B, FURIN, CATSPER2, EFNB3, KCNJ12, KCNJ18, LAMB3, DICER1, ATP6V1G2, STMN3, WNT3, FREM2, STX3, ANKRD1, SALL1, TYROBP, EYA1, LHCGR, AVPR1A, ATP6V1D, WT1, JPH3, TGFBR1, RDX, ATP7B, TNS4, HTR3A, NTRK2, HSPD1, CTSB, IRF1, ANKH, HPN, FXN, CDK5, SLC26A6, HES5, UBD, XCL1, CALB1, DRD2, ARHGEF10L, CACNA2D1, TJP3, PIK3R1, MAP3K12, BPNT2, PTPRC, COL16A1, SRGAP2, SGSM2, RB1, HDDC2, TSPO, FCER1G, RAI1, DLX6, PRRX1, ITK, PLCG1, RBM24, GRK2, VEGFA, SPP1, FERMT1, ITGAV, LAMB2, CCL26, RXRB, NPPB, SKAP1, RAB3IP, AGT, ATP13A5, KLK5, VCL, KCNK3, FST, EPHA4, KLK8, GABRR3, CLDN16, NRDC, RCBTB2, SFRP1, FGF21, DLG4, EPHA7, CALM2, FASLG, CLIC3, PNLIPRP2, TNFSF13, ATP2A3, VPS36, EDN1, ING2, COL3A1, VPS4B, PLXNB2, MAP2K2

Column: pone.0190950.s002.csv--Unnamed_78
Genes (143): ITSN1, EIF2B5, FAT1, P2RX1, SLC11A1, KCNC1, NECTIN1, FGFR3, HAP1, WNT7A, SNW1, DRD2, FOXF1, MAPK8, KCNC4, NPHS1, STX3, PSEN1, C1QTNF1, CHUK, DAPP1, ID2, TMPRSS4, NOX4, VWC2, BMPR1A, OSTF1, F10, TIMM44, GAS6, CASQ1, SLC3A2, TGM2, RARG, SLC12A3, KCNH4, PLA2G2A, TRPV2, CLCA1, PTCD2, AXL, KCNQ3, HIPK2, KCNV1, EPHB3, FXYD2, PIK3CA, NEK10, ERBB2, GNAQ, ECEL1, SOS1, ITGB4, APP, GIPR, CCL5, PTPRO, EIF4EBP2, RRAD, GLI2, LACRT, CAT, ATP13A5, CNR1, PTPA, GABRG2, SMAD4, TLR6, WWC1, PDXP, ANG, GABRA1, OTOA, PLA2G7, SERPINE2, CRBN, CHRNA9, MAP3K5, PTPRC, NOBOX, FGF10, TEK, IL1A, SOD1, CNGB1, PTEN, AGT, CACNA1G, KCNJ18, MEF2C, PDE6H, SHANK3, CXCL12, ABHD5, WNT5A, FGFR2, PLCG2, SLC39A14, LIME1, CCL24, GDF2, ACTR3, HCN4, ILK, BCL10, SLC13A1, F2RL1, SCGB3A1, SPARC, CACNA1H, CENPF, LPXN, PPM1F, DRD1, CYP19A1, SOS2, GHR, FAT2, CARD9, CAMK4, FOLR1, CD44, LHCGR, TBC1D8, FZD7, LPAR2, SLC5A5, RBP4, STRA6, CRCP, ITLN1, ARPC2, NPY, KLK8, SFTPD, THBS1, LAMB2, STRN, PRKCZ, SOX11, CCR7, PITX1, DRD3

Column: pone.0190950.s002.csv--Unnamed_79
Genes (149): PRKCI, PDGFRB, AGTR1, KLK5, CX3CR1, SERGEF, NME6, GSTP1, SLC39A14, PARK7, ALDH1A2, COL15A1, EIF2B5, MPV17, FGF9, CAPN2, TNFRSF11A, HLA-DRB3, AIF1L, CDK5, KCTD1, SHANK3, GSN, CRH, GATA5, PTK2, SLC1A4, KCNC1, CCL24, FXN, EIF2B2, TPCN2, LOX, MYLK, PRKAR2A, CABP4, ADAM17, MYO1B, CNIH2, PTPRC, GPR65, AGT, MMP21, NEFH, RASAL1, PRKACA, TCAP, TLN2, KRT5, RHBDF1, PRKACB, SLC1A1, KCNAB3, STMN3, MNX1, ABCB8, VCL, OSR1, MAP2K2, JPH3, KCNMB2, PIK3R1, ARHGEF11, WNT7B, PTEN, OXTR, COMP, PDE7A, VGF, TRPC1, CNTN2, STMN2, MEF2C, PLAAT3, FXYD2, DAB2IP, ENO1, ATP2C1, SOX2, RHOG, PPM1A, TIMP2, CRACR2B, ANG, SMPD1, ADCY6, ALS2, PIM1, GREM1, CASR, HAP1, CDC42, TNNT2, ACAT1, TBC1D2B, CACNG5, RHOC, SNTA1, FGF18, LEF1, PLA2G2E, PSEN1, GFAP, MS4A2, FEM1B, KCNC3, LHCGR, KLK7, OPRD1, BARX1, NCOA3, NOS1, FLT3, SRF, TET2, AGRP, GNL1, KLRK1, APOA5, HOMER1, FOXL2, CRIPTO, MYO1E, VTN, VASP, PLXND1, CLCA2, RASA3, CYP7B1, SCN8A, ACVR2A, HES5, CACNA1S, SIRT2, KCNQ3, SLC17A3, ESR2, LHX1, CDH16, CDK2, RGS4, ABCC8, EDN1, PCDHB14, FOXO1, GSK3B, WNT3, NRP2, EGFL7

Column: pone.0190950.s002.csv--Unnamed_80
Genes (147): KCNA7, FZD8, ALDH1A3, CALCRL, CACNA1G, GRIA4, NPFF, CCR7, KCNT2, JPH3, CAV1, SHH, ACTN4, DNAJA3, SELE, RGS4, RAB23, TRPV2, EDN1, XCR1, LPXN, STRA6, HCN4, TFF2, FAN1, PCDH1, PLCG2, DRD2, KCNQ5, ATOH1, NCKAP1, FOXC1, P2RY1, CNIH2, INA, CELA1, SLC4A11, ANG, MUSK, HIPK2, NKX2-5, PITRM1, CITED2, FGF7, AGTPBP1, ABCB8, LCK, CXCL12, C3AR1, ATP1B1, AGT, ACVR2A, EVI5, POU3F3, PRKCI, CLASP2, ARHGAP27, GRIA2, TMEM38A, SLC1A6, ACAT1, MAP3K10, SPN, DAPK3, DICER1, MESP1, BMP1, SLC22A5, KCNC3, LRP5, VGF, CACNA2D1, BEST3, OXT, PLG, VDAC1, VRK3, SLC4A2, SEMA4D, CXADR, FGD6, FGF10, VIL1, CD3G, TCF21, THEMIS, TPCN2, CRYGB, ACTG1, CARD9, WDR33, BEST4, CAMK2A, VCL, TBX5, WNT5A, BMPR1B, GNAI2, TMC1, CACNG6, ITK, COL11A2, IRS1, CACNA1S, CCL24, FGD2, EPB41L5, PRPF19, SOHLH1, IL26, SOS1, DOK7, ATP5F1D, SIPA1, NECTIN4, NCOA3, TWF2, CCNB1, FSHB, PLA2G4F, ABL2, YWHAZ, TGFBR1, AHCYL1, RGL3, MELK, MAPK1, RASA3, IGF1, GAS6, MVB12A, CAPN3, GPS2, GRIN1, ALS2, ECT2L, WFS1, NRL, ADA, ALOX15B, TNF, CACNA1A, DRD1, HAS1, ILK, MEF2C, FURIN

Column: pone.0190950.s002.csv--Unnamed_81
Genes (143): CXCL12, KCNJ11, TNFSF15, PTK2, CACNG8, GDF5, TWSG1, WT1, FGD3, MEF2C, KCNH7, NF1, INHBB, TBC1D30, PITX1, EIF2AK3, DSC3, XCR1, CACNG6, F2R, FCER1G, PLSCR3, TXNIP, ARHGAP27, PDGFB, KCNU1, MLXIPL, LAMB4, MMP24, ITGB5, IL4, ATXN2, MEF2A, ITGAX, BCL2L1, KCNJ3, FZD2, TPT1, FSTL3, ABCG5, DICER1, FGFR1, TSC1, PIP5K1A, TMPRSS12, PTPRC, SLC34A3, TRPM2, GLRA1, CYTH3, MAPK1, LY96, BMPR1A, CR2, OBSCN, BTG1, P2RX1, SCN7A, CCN2, SYNPO, PRKAA2, VEGFA, RARG, DYRK4, KCNMB2, SRGAP2, TWF2, NODAL, ATP5F1D, SLC4A1, AVP, ENG, YWHAH, FGF7, LIPE, DST, FST, MYO6, ASIC1, ARHGEF1, PDE6D, MINK1, ACTA1, MYH9, MARVELD3, ALMS1, CHRNA9, SNCA, ID4, HCRTR1, FOXC1, TPM1, CTNNB1, FN1, CASR, SHANK1, APOH, SLC24A2, SELP, RIPK1, SP8, IL1B, RERG, GABBR1, GRK2, LBP, KLRK1, BMPR2, COL2A1, KLK7, PLA2G12A, ZER1, CAPN3, IFITM1, RHOC, MNT, FGF9, SMO, SIRT2, GLI2, ITSN1, ARHGAP33, DRD1, ACVR2B, FGF10, FOXD4L1, CASP2, GRIN3B, GPR65, ASCL1, KCNK3, ATP6V1D, CHRNA1, CCR1, DLG4, PTPRF, AVPR1A, SEMA7A, KCNE3, RUFY3, LRP5, P4HA3, KLK8

Column: pone.0190950.s002.csv--Unnamed_82
Genes (146): CDH1, PLG, CCL5, HCN4, GDF2, IRS1, AHCYL1, CCL11, GABRD, CHUK, SLC25A13, DRD2, NRSN1, FGFR1, FZD4, GABRB2, ARFGAP2, SLC30A8, CD74, SCN5A, LEF1, SRF, ILK, NFAM1, MICB, VASH1, CACNG8, EPB41L5, EGFLAM, GRIN3B, TCF21, ZAP70, PSRC1, ADIPOQ, HES5, NOTCH2, GRK2, CACNG5, FOXA1, RCVRN, CLIC3, ARHGEF11, KCNC3, REST, NOS3, CXCR4, DBH, ARHGEF26, CRHR1, MITF, UBC, SLC26A4, SLC9A4, LUM, CCR1, MTOR, BTG1, MYOF, NOBOX, PLXNA1, MEF2C, PLEK, SCN8A, HNF1B, PROK1, MS4A2, SH3BGR, ADRB2, SLC12A3, HSD17B7, MAP1B, THEMIS, CFTR, ATP13A5, MRTFB, DLG4, SPINT1, OSR1, MARK2, MAP3K2, TPT1, ATP6V1G1, SFRP2, SKIL, TSC1, ZER1, GHSR, PDGFB, ARPC3, IGF1, FGF19, RAPGEF4, BRD7, PLEKHG7, TRPC3, GNAQ, KCNV2, EWSR1, PSEN1, NKX3-1, TGFB1, PCDH20, GRM1, GPX1, COLEC11, XCL1, CCDC80, CACNA2D1, ITGAV, SIX4, GABRP, DOK7, SMAD7, EPHA4, MAPK9, HEXB, PLEC, SEMA7A, ECE2, PIP5K1A, KCNH2, SMPD1, RB1, MYLK2, PRKD1, SOD2, SP1, CACNA1A, HTR2B, KCNMB3, SOX8, NMB, ENDOU, TMEM37, PTPRF, CAMK2B, TNFRSF11A, CAPN3, PLCG1, NMUR1, PDE7A, IBTK, ACVR2A, ALS2, CHRNB1, CDC42

Column: pone.0190950.s002.csv--Unnamed_83
Genes (140): APOA2, ATP13A4, STRA6, VLDLR, FCN1, GRIN1, ZFYVE27, KCNH3, LPAR2, TLR6, GIPR, ANKRD1, NLGN2, TFCP2L1, MT3, PTGDS, HMGCR, SFRP1, PTK2, EPHA4, UCN3, CYBA, CHRNA1, FKBP1B, TMPRSS12, HPN, SLC39A13, PTEN, GABRG1, DRD5, ESR2, JAK3, GRIA2, CCNE1, TEK, GRB7, ITGB5, CTSA, SH2D3C, JPH1, CYP21A2, VEGFA, SH3BP1, CCN5, MYLK, GABRB2, SOX17, KCNG2, TAC1, SLC39A8, BCR, GATA2, GJB3, GREM1, APOA4, TBC1D10B, SH2B2, KCNA7, RYK, PPP3CA, RAMP3, WFS1, CXCL12, THOP1, COL6A6, FGFR1, ABRA, LY96, COMP, SLC22A12, BCHE, PLCZ1, CRIPTO, KCNK2, HLA-DRB3, PLD2, TLR4, MYL6, ADIPOQ, CACFD1, CYP19A1, TYRO3, DICER1, GNA14, PDE1B, MYO1E, FGF9, ARHGAP1, SLC30A8, LAMC1, PLCE1, CFTR, MAP3K12, CDH5, ACTR3, NRSN1, SLC38A4, CACNB4, FXYD2, P2RX4, GDNF, GDF7, CACNA1B, EGFL7, BTG1, CACNA2D1, GLI1, NXPH4, MAP2K1, MPP3, IL6R, TSPAN12, MYH10, PLEKHG4B, INPP5K, BMP1, CDK5, ERBB2, MEF2C, CR1, FSCN2, HDAC1, HTR2B, TBX5, SNX7, SERPINF2, MSX1, AFP, RRAD, C3AR1, INVS, FZD4, P2RY2, ADCY6, TXK, FOXA1, KCNQ5, GAS6, YWHAH, ABCC5

Column: pone.0190950.s002.csv--Unnamed_84
Genes (135): TTN, ADAM17, SCARF1, ADM, SEPTIN12, SLC12A7, PKD2L1, SP8, MAP2K5, SLC4A7, TIAM2, CCL3, CDH19, UBE2V1, STRA6, ITGA6, CHRNA9, DUOX2, KCNJ8, IL13, MSH6, CDKN2B, BTLA, SOS1, MRTFB, ATP13A4, PTK7, KCNAB2, HOXD3, AMH, ECT2, SELE, LDLR, HOXA5, PSEN1, KLF4, KCNS3, PPT1, GATA5, EPB41L5, SCN3A, TBX1, COL8A2, MINK1, EFNA3, LEF1, SLC39A8, FIBP, BRAF, LPAR2, HTR2B, FKBP1B, SLC30A2, GREM1, WNT5A, TGFB1, GRIA2, CSPG4, ALS2, HOMER1, ANO5, NF1, EMID1, PGLYRP1, ATP2A2, GRIK5, DLG1, LAMC2, PLSCR1, EMX1, NKX2-1, SKAP1, PRKAA2, TSC1, TWF2, APC, ENDOU, PLCG2, LACRT, TFF2, MAPK1, HTT, PTCH1, TBX5, APOC3, VASH2, ATP4A, ZNF106, TNFRSF10A, TACR1, NCKAP1L, LCK, WNT11, LRP5, PSEN2, KCNG4, PLEC, ECT2L, HTRA1, NOS1, STAT3, LAMB2, PRDX6, SHH, BMP10, PTK6, PDLIM7, JUN, SLC1A7, TRPM6, TGIF1, NTRK2, BPNT2, C1QTNF9, ABCB8, ZFYVE27, OTOR, TNFAIP3, CAV1, CPE, TP53TG5, ACSBG1, C3AR1, AMIGO1, PHB1, ATP1A1, TRPV2, PDE1A, INHA, CRH, HSPA2, ADAM30, CCKBR, JPH3, IFT52

Column: pone.0190950.s002.csv--Unnamed_85
Genes (143): ADGRL1, TOMM20, RASA1, RGS2, ADA, CASP2, CLCA1, ILK, LCK, CLC, ZFYVE26, LGALS1, FURIN, INHBB, IL6R, SPARC, CRIPTO, HMGCR, LRP1, NAPEPLD, SLC18A3, TNFSF18, SLC27A6, GNB1, APC, HEG1, C1QL4, DPYSL3, TPO, ATP1A1, KCNC1, OBSCN, FKBP4, NR3C1, GNAQ, CTSA, BSPRY, CAPN3, PTPN12, GHRL, SLC22A8, PAX2, CDH22, MAPK8IP2, CUL5, CLN3, CCND3, PLCG1, CITED2, GRB7, CYTH3, DAB2IP, VRK3, LIME1, GAS2L1, ITGAV, CYP7B1, P2RX1, KCNS2, C1QTNF3, KCND2, FZD5, EPCAM, OXT, CLCNKA, GJA1, RALGDS, ENG, CALB1, SCN1A, MSX2, KCNK4, CACNA1H, DMPK, AGT, CACNG5, SRD5A1, PSEN1, CACNA1A, CCR1, OVCH1, BMPR1A, MEP1B, RANBP10, VEGFA, HTR2B, FBXO11, STK11, PRKACG, RARRES2, FZD6, PSEN2, C1D, SHANK1, TMOD2, ULK1, OSTM1, SLC39A7, PLCG2, PTGDR2, TBC1D13, SALL1, SPO11, FGFR1, HOXD13, SEMA4F, TRPV5, STXBP3, GIT1, ENTPD1, FBLIM1, LGR5, ARHGAP29, GOPC, P2RX4, ITGB5, CR2, MAPK7, PTPRO, PDGFB, ATP2A2, LIFR, PIK3R2, ADRB2, ABCB4, GDNF, WNT5A, OPRD1, FGFR4, CCNE1, CCL21, ACAT1, DRD2, TBCE, ACTN4, HAND2, MICB, CACNB4, CAV3, GSK3A, MSC, CCR7, KCNJ3

Column: pone.0190950.s002.csv--Unnamed_86
Genes (144): TIRAP, NREP, LIPA, MCU, MIA3, NRP2, ATP5F1B, TRAF6, SRCIN1, ADAM9, PRKACA, TPCN2, DMPK, NET1, ID4, COL5A2, P2RX2, MAP2K5, KCNE4, AGT, CCL11, HIF1A, LTK, SP3, FICD, KCNMB3, KCNN4, CREB3, FZD1, SLC3A2, ATP6V0A4, S1PR4, COL8A2, ATP6V0A1, PRRX1, SERPINC1, NOS3, PLA2G4C, ARHGEF15, CDH2, LEF1, APOA5, PTCH1, KCNG4, AKT2, ATP5F1D, SORT1, TRIM32, PEBP1, HEY2, HSPG2, ARHGEF26, HTRA1, WNT7A, EDN3, KCNMB2, ATP1B2, UBC, EPHA4, RALGAPB, KMT2E, PLEC, WT1, MUSK, DHCR7, ADAM10, NOD1, HDAC1, TNK1, CDK1, WNT2, CHRNA7, CTNNA1, LRRTM1, SLC6A20, CACNA1A, GREM1, CD36, IRS2, TNFRSF11A, PIK3R1, NOS2, ATP2C1, LINGO1, TGM1, NCR1, TXK, CHRM1, CAMK2B, MAP2K4, WNT5A, TMPRSS13, SCRIB, ANG, VASH1, CLCN3, CNMD, CACNG6, SESTD1, CLCA2, KCNJ13, PTPRC, ASCL1, CLRN1, ABCB4, OXCT1, ADAMTS8, UCN, SLC39A7, AMH, ADRB2, RHOC, TGFB1, FGFR2, WDR45B, LIMK1, STAT5A, MERTK, IQSEC1, HTR3A, PALM, NR1H4, CXADR, CTNNB1, LPAR2, TMOD2, CACNA1I, TACC1, P2RX3, SHH, TRPV2, ESM1, NFKB2, RABGAP1, IFT88, MYL3, PIP5K1A, SOCS7, GCG, F2R, CAPN2, CXCL12, PCYOX1, PDLIM7

Column: pone.0190950.s002.csv--Unnamed_87
Genes (138): RPS6KB1, RAPGEF3, ANO6, SPAG9, TGFB1, SIRT1, LONP1, NTRK2, PTK6, CD151, SNCA, CRIPTO, HOMER1, MCU, STAT5B, CACNA1G, NMRK2, XIRP1, BMPR1A, KCNC4, DLGAP3, ZER1, CD47, BSPRY, MYO10, C1QTNF8, MAFB, ATP1B2, SLC18A2, ENTPD2, MYCBPAP, MAPK1, CXADR, LRRTM1, ARHGAP27, PITX2, SLC13A4, OSR1, MYOD1, SHC3, KCNE3, DMPK, CACNG8, RET, PDE6G, KEL, ERBIN, FGF10, DRD5, ARHGAP1, HNF1B, ERBB2, MNDA, SFRP1, KCTD12, TNFAIP3, ADAM17, DUOX2, TRPM4, EIF2B5, TYRO3, LRP4, MIXL1, WNT7A, GAP43, SYNDIG1, GRB7, MAPK8, ITGAV, UMOD, PRKACA, S100A7, ADA, DAB2IP, OVCH1, SERPINE2, SGSM3, KCNS2, SPO11, GMIP, IFT52, PCDHB4, CD3G, NMUR1, DRD3, ROR2, WNT11, CRHR1, RASD1, SLC38A9, FGD6, ATP2A3, HCRT, PIKFYVE, DGKZ, SMARCA4, CCR9, FOXD4L1, MYO6, GJA1, GRIN3B, VSX1, NAPEPLD, SLCO1B3, PPP3CB, KCNA7, SEMA7A, PSEN1, DICER1, ABCC9, KCNK13, KCNG2, PLA2G7, CXCL8, SARAF, ABCC12, DPEP1, STRA6, GRIA4, TWF2, PTEN, TRIM28, LANCL1, GAS6, COL28A1, SCG2, C4BPB, TAC3, CAMK2B, KLF4, KCNG1, CDKN1B, BASP1, FGFR3, SHANK1, TSC1, BMP10, HES5

Column: pone.0190950.s002.csv--Unnamed_88
Genes (134): USP6NL, GRM3, GDNF, ADRB2, LOXHD1, EMILIN1, ADM, RACK1, MET, CLCN7, OSTN, APOE, SEMA3A, KCNV2, CFTR, SIPA1L1, VGF, SLC4A2, MEF2C, TAC1, TMPRSS13, HLA-DQA2, KCNMB1, GAL, GLG1, MEOX2, ZEB2, SCN1B, HEY2, ATP2A1, KATNB1, OAS3, CAV1, SERINC1, DAB2, PDE1A, BCL2L11, PLCG2, SSX2IP, FGFR4, NOX4, LIME1, ECT2, COL9A3, SCARB1, ATP1A2, WNT4, KCNJ3, STRA6, IGFBP5, EPS15, HDAC2, RHOC, GIP, CACNA1B, CHRM1, ILK, CACNG5, KCNT1, SELENOS, TGFB1, PTEN, MYH14, KCND2, TBXT, DCTN2, BIN1, ACTN2, P2RX4, CATSPER3, JPH1, GDE1, HOXD13, SNCA, CACNB4, WNT2, BTG2, DDR1, AMTN, ADAMTS8, PRKAA2, BMP8B, SLC3A2, CORO1A, RAPGEFL1, ARHGEF12, DRD2, WNT7B, ABCC12, PTF1A, MCHR1, ACTN4, ERCC2, C1QTNF2, INPPL1, ADRB1, ATP2A3, PTPN6, CCN1, PRKCD, KLK6, PDLIM7, TRPM2, PALM, HOXD10, BMP10, RYK, SKAP1, CCL2, FBXO45, LDLRAP1, TSC1, CDKN1B, EPHA4, HOXC4, SLC17A3, FGR, SSH2, SP9, ERRFI1, DLX6, CD74, ACSBG1, ACADM, CCT8L2, IGFBP7, LIMK1, EIF2B4, WFS1, VASP, PLAAT3, CTNNA1, RALGAPB, ITGAV
